Source: Rummagene, which extracts columns of genes from supplementary tables. Genes are given as human symbols even where the study used another organism, and not in the table's order.

Genes (21): IL33R, CX3CR1, TOX2, TIGIT, IKZF2, BATF, IKZF4, IL17REL, IL36R, NAB1, MICAL2, KAT2B, CCR8, VDR, LAYN, ICOS, FOXP3, IL1R2, IL12RB2, MAGEH1, HAVCR2
Column: 41467_2021_22975_MOESM10_ESM.xlsx-Figure_6c-Unnamed_23

Paper: PMC8113485 (part 23 of 23)
